Paper: PMC12732463
Gene lists read by software from the paper's tables and supplementary files (Rummagene). Names were converted to human gene symbols, whatever the organism studied; row order is not kept.

Column: genes-16-01444.nxml-Table_6-MED_Subunit
Genes (15): CDK19, CDK8, MED1, MED11, MED12, MED12L, MED13, MED13L, MED14, MED17, MED20, MED23, MED25, MED27, MED8
